Source: Rummagene, which extracts columns of genes from supplementary tables. Genes are given as human symbols even where the study used another organism, and not in the table's order.

Genes (7): AQP2 CD14 AQP1 AQP4 PECAM1 CDH1 GAPDH
Column: 41598_2024_74543_MOESM1_ESM.docx-1-Gene

Paper: PMC11464767
